Source: Rummagene, which extracts columns of genes from supplementary tables. Genes are given as human symbols even where the study used another organism, and not in the table's order.

Genes (11): CHMP1A, CHMP1B, CHMP2A, CHMP2B, CHMP3, CHMP4A, CHMP4B, GAPDH, VPS25, VPS4A, VPS4B
Column: CAC2-43-582-s002.xlsx-Supplementary_Table_S1-Supplementary_Table_S1_Information_of_primer_sequences_used_in_the_study
Caption: calculated using the 2−𝛥𝛥CT method [26]. The primer sequences are shown in Supplementary Table **S1**  Supporting Information  Click here for additional data file

Genes (14): ABL1, ACTRT1, BCL2L1, BIRC5, CHMP3, JUN, MAP2K1, MAPK8, TEAD4, TP73, UBA52, UBB, UBQLN2, YAP1
Column: CAC2-43-582-s002.xlsx-Supplementary_Table_S2-Supplementary_Table_S2_YAP1_interacted_with_autophagy-related_proteins
Caption: calculated using the 2−𝛥𝛥CT method [26]. The primer sequences are shown in Supplementary Table **S1**  Supporting Information  Click here for additional data file

Genes (5): EGFR, TP63, VPS25, VPS4B, YAP1
Column: CAC2-43-582-s002.xlsx-Supplementary_Table_S2-Unnamed_1
Caption: calculated using the 2−𝛥𝛥CT method [26]. The primer sequences are shown in Supplementary Table **S1**  Supporting Information  Click here for additional data file

Paper: PMC10174091
